Paper: PMC12628111
Gene lists read by software from the paper's tables and supplementary files (Rummagene). Names were converted to human gene symbols, whatever the organism studied; row order is not kept.

Column: LIV-45-0-s004.docx-1-Proteins
Genes (17): CDCP1, CX3CL1, CXCL8, CCL3, ARTN, SIRT2, SLAMF1, IL6, HGF, AXIN1, LIF, IL10RB, TNFRSF11B, CCL11, CCL25, MMP10, CCL2
